Paper: PMC7949065
Source: Rummagene, which extracts columns of genes from supplementary tables. Genes are given as human symbols even where the study used another organism, and not in the table's order.

Column: main.nxml--A_Upstream_regulators_with_predicted_activation
Caption: we identified the Upstream Regulators that were coordinately activated in S2-013 and S2-LM7AA cells (**Table 1**)  Pathways Shared by Metastatic Subclones and Suit2 OE cellsRegulatorSuit2 EVZ scoreAPLNARNT2BDNFBMP2BRD4CBX5CCR2CGCIITACLEC4GCTNNB1D-glucoseDSCAMDSCAML1EREGF2FBXO32GDF9GLI1Growth hormoneHIF1AHRGIL10IL6JAG1JAK1/2KDM3AKMT2DLATS2LEF1LLGL2MAPK1MRTFAMRTFBMYOD1NMNAT1NORADNOTCH1NRG1NSUN6PLAG1progesteroneRAF1ROCK1ROR1RXFP2SHHSIM1SMAD1Smad2/3-Smad4SMAD3SNAI2STAT5BTEAD1TEAD2TEAD3TEAD4Tgf betaTGFB1WBP2WNT3AWWTR1ZEB1
Genes (56): APLN, ARNT2, BDNF, BMP2, BRD4, CBX5, CCR2, CIITA, CLEC4G, CTNNB1, CTSG, DSCAM, DSCAML1, EREG, F2, FBXO32, GDF9, GLI1, HIF1A, HRG, IL10, IL6, JAG1, KDM3A, KMT2D, LATS2, LEF1, LLGL2, MAPK1, MRTFA, MRTFB, MYOD1, NMNAT1, NOTCH1, NRG1, NSUN6, PLAG1, RAF1, ROCK1, ROR1, RXFP2, SHH, SIM1, SMAD1, SMAD3, SNAI2, STAT5B, TEAD1, TEAD2, TEAD3, TEAD4, TGFB1, WBP2, WNT3A, WWTR1, ZEB1
